Source: Rummagene, which extracts columns of genes from supplementary tables. Genes are given as human symbols even where the study used another organism, and not in the table's order.

Genes (66): ABCC3, ADAR, ADH1B, ADH6, ALMS1, ALYREF, ATXN1, BYSL, CCL21, CCNB1, CCND1, CCT6A, CDC34, CDC37L1, CDK12, CHD1L, CPNE3, CSE1L, CTNNB1, CTNND2, CXCL14, DFFB, EEF1A1, FAT4, FCF1, FMO4, GIGYF2, GRIA2, HDGF, HSF1, HSPB1, ITGA6, KEAP1, KIF1C, KMT2D, KPNA2, LAMA1, MCL1, MCMBP, MDM2, MPDZ, MT1X, MTDH, MUC16, MYC, NBEA, NCOR1, OBSCN, OMD, PRAME, PROM1, PSMD1, PTGDS, PXN, QDPR, RACGAP1, RB1, RRM2B, SORD, SPARC, SPTA1, TP53, TSC2, UBL4A, WNT10A, YWHAZ
Column: pcbi.1009767.s021.csv--to
Caption: of connections that are present with non-zero posterior probabilities in two or all networks (**S1 File**)  Top twenty most similarly connected nodes and their interactions partners in cluster-specific networks.(CSV)  Click here for additional data file

Genes (25): ADAR, ALB, APOB, ARID1A, CDKN1A, CPNE3, CSE1L, CTNNB1, EEF1A1, EPCAM, GRIA2, HSPB1, ITGA6, MCL1, MTDH, MTOR, MUC16, NCOR1, OBSCN, PCLO, SPTA1, TP53, TSC2, XPO1, YWHAZ
Column: pcbi.1009767.s021.csv--gene1

Genes (105): ABCC3, ADAR, ADH1B, ADH6, ALB, ALMS1, ALYREF, ATXN1, BCLAF1, BYSL, CAMK4, CAMP, CCL21, CCNB1, CCND1, CCT6A, CDC34, CDC37L1, CDK12, CEP250, CFL1, CHD1L, CPNE3, CPS1, CSE1L, CTNNB1, CTNND1, CTNND2, CXCL14, DBT, DCXR, DERL1, DFFB, EEF1A1, FAT4, FCF1, FLNA, FMO4, GIGYF2, GLE1, GPT, GRB14, GRIA2, GSE1, HDGF, HNRNPC, HNRNPK, HSF1, HSPB1, IRS1, ITGA6, KEAP1, KIF1C, KMT2D, KPNA2, KRT19, LAMA1, MAP1B, MAPK1, MAPT, MCL1, MCMBP, MDM2, MDN1, MPDZ, MT1X, MTDH, MTOR, MUC16, MYC, NBEA, NCOR1, NUMB, OBSCN, OMD, PHGDH, PLEC, PRAME, PRKAB2, PROM1, PSMD1, PTGDS, PXN, QDPR, RACGAP1, RAF1, RB1, RRM2B, S100A9, SF3B2, SNCA, SORD, SPARC, SPTA1, SRSF1, TBXA2R, TP53, TRIM28, TRPM7, TSC2, UBL4A, WNK1, WNT10A, XPO1, YWHAZ
Column: pcbi.1009767.s021.csv--gene2

Genes (94): AAK1, ABCC3, ACACB, ACSL1, ADAMTS10, ADH4, ALB, ANKRD28, APBB2, AXIN2, BAD, BCKDK, BCLAF1, BDH1, CAMK2D, CBX3, CFL1, CFL2, COBLL1, CPNE3, CSE1L, CTNND1, DCXR, DPT, EEF1A1, EGFR, EPCAM, ERRFI1, ESPN, F13A1, FAT4, FBLN2, FLNA, FRK, GAPDH, GIGYF2, GLUL, GPAM, GRB14, GRK6, GYS2, HDAC4, HSPA4, HSPB1, HTATSF1, IKBKB, IRS1, ITGB1, KCNJ16, KEAP1, KIF1C, KNTC1, KPNA2, KRT19, LAMA1, MAPK1, MDM2, MDN1, MTMR2, MTOR, MUC16, MYL12B, NCF2, NCK1, NGEF, NGRN, OTC, PDCD5, PEBP1, PFKFB2, PHGDH, PRKAA2, PTPN1, PXN, RAF1, RB1, RPS6, RRM2B, RSF1, S100A9, SCAMP3, SORD, SPAG9, TBX3, TBXA2R, TESK2, TLN1, TRIM28, UROC1, UTP18, VAV1, WNK1, YWHAZ, ZRANB2
Column: pcbi.1009767.s022.csv--gene1
Caption: the second list, we included all nodes with the largest number of cluster-specific connections (**S2 File**)  Top twenty most differently connected nodes and their interactions partners in cluster-specific networks.(CSV)  Click here for additional data file

Genes (159): ACACB, ACAT2, ACOX2, ACSL1, ADAR, ADCY6, ADH1A, ADH4, ADH6, ALDH1A1, ANKRD28, APOB, ARID1A, AXIN2, BAD, BAZ1B, BCLAF1, BTBD1, C7, CAMK2B, CAMP, CAMSAP2, CCBE1, CCL19, CD274, CD2BP2, CDC34, CDC37L1, CERS2, CFL1, CFTR, COL10A1, COL1A2, CPA3, CPS1, CPZ, CSE1L, CTLA4, CTNND1, CTNND2, CXCL5, CYP2E1, DAB2, DCXR, DMTN, DNAJC1, DPT, EFNA5, EGFR, EPB41, EPHB3, ERRFI1, ESPN, FAT4, FBLN2, FCF1, FLNA, FMO4, FOXJ1, GATA3, GDF2, GLO1, GLUL, GORASP2, GPAM, GRB14, GRHL2, GRIA2, GSE1, HHIP, HK2, HNRNPK, HSF1, HSPB1, HTATSF1, IGLL5, IRS1, ITGA6, ITGB1, JCHAIN, KCTD12, KEAP1, KNTC1, KPNA2, KRT19, KSR1, LAMA2, LEFTY1, LEO1, LGR5, MAGEA6, MAP2K4, MAPK1, MCL1, MCM2, MCMBP, MDM2, MDN1, MINK1, MPO, MTMR2, MYC, NASP, NBEA, NCF2, NTRK2, NUCKS1, NUDCD1, NUMB, OXSR1, PCLO, PDCD1, PEBP1, PHGDH, PKP2, PLEC, PRAME, PRKAA2, PRKAB2, PTGDS, PTPN1, PXN, QDPR, RACGAP1, RB1, RNF130, RPS6, RRM2B, RSF1, S100A8, S100A9, SAFB, SCAMP3, SEC62, SF3B2, SH3KBP1, SHMT1, SLC4A1, SNCA, SPINK1, SPTA1, SPTB, SQLE, SRPK1, SRSF1, STIM1, TBX3, TBXA2R, TCEAL3, TERT, TESK2, TLN1, TRIM28, TTC7B, UGT2B4, WNT10A, XBP1, ZRANB2, ZSWIM8
Column: pcbi.1009767.s022.csv--gene2

Paper: PMC9481159
